Gene lists read by software from the paper's tables and supplementary files (Rummagene). Names were converted to human gene symbols, whatever the organism studied; row order is not kept.

Genes (226): RPS6KA2 AGT KRAS NFATC3 MAPK3 LAMB1 HDAC5 MEF2B CACNA1F GJA1 BNIP3 COL6A2 LAMB2 PDE2A PPP3R1 MMP28 PPP3CB HDAC9 MAPK13 COL1A1 PRKG2 MYL3 RELA CRP EDNRA CACNB2 BMP4 FASLG PELI1 FGF2 SDC4 TIMP3 COL6A5 NFATC4 GSK3B ADRA1A CAMK2G IL10 TNFSF10 SLC9A1 CASP9 SLC25A4 GSK3A SLC25A31 TNF NOX4 CACNB4 CACNA1S PPARGC1A AGTR2 LAMA5 MYD88 ATP2A1 BIRC5 AREG ESR1 MAS1L HAX1 ACE2 CTSD CX3CR1 MAPK6 SELP IGF1 LAMA1 BECN1 CACNA1C PRKG1 CYBB NFATC2 VDAC3 GUCY1A1 TGFBR2 LAMA4 SPP1 PRKACA ATP2A3 TNC BAX CXCL2 FN1 F13A1 CTSL GUCY1B1 MMP7 MEF2C SELE MFN1 ULK1 TTN MMP3 MEF2D SMAD4 SLC8A1 MAPK11 LAMA2 MEF2A MMP2 COL6A3 ACTC1 GH1 THRB MAPK14 DNM1L CAPN1 RTN4 TGFB1 MMP8 SMAD3 IL6 NR3C2 CXCL1 BID TIMP2 LAMB3 SDC1 VEGFD NFATC1 PRKACB MYH6 GRK3 RPS6KA1 AGTR1 FOS MCL1 ATG5 HTRA2 TSC2 LAMC2 CASP3 SPARC HRAS ADRB1 ICAM1 EDN1 MMP13 LAMC1 RPS6KA3 NR2C2 BCL2 EGR1 IL33 HAND2 CAMK2D LAMA3 CAV3 ARRB1 GRK2 PLN NOS3 DIABLO MMP1 VDAC2 LAMB4 FADD C1QTNF9B NPPB STAT6 NPPA THBS1 LAMP2 MYC CCL2 CACNB1 RPTOR GDF15 MAPK12 GUCY1A2 MTOR XIAP CACNA1D MYH7 PPP3R2 IL1B MYL2 BIRC2 PPP3CC CASP8 LAMC3 ACE TLR4 PDGFA MPO COL6A1 EGFR NRAS SLC25A5 CX3CL1 CCL11 TIMP1 MMP9 C1QTNF9 POSTN VDAC1 SLC25A6 TRADD ADRB2 GSN MAPK4 IFNG CASP1 JUN CXCL8 MMP14 CAMK2B REN ACKR3 CAMK2A PRKACG TP53 SIRT3 MAPK1 STAT3 ATP2A2 TRPC4 CCL5 MFN2 PDGFB IL1A BAD PPP3CA PPIF FAS ITPR2 THRA SMAD2
Column: 41598_2022_8523_MOESM1_ESM.docx-0-Effector_Protein_Short_Name
Caption: ANN scores were calculated for angiotensin converting enzyme inhibitors (ACEi; target gene ACE, Uniprot P**1**)  Supplementary Tables

Genes (21): TGFB1 FGF2 MMP7 NOX4 STAT6 AGTR1 FN1 JUN ATG7 PDGFA IFNG SLC8A3 STAT3 SLC8A2 PDGFB MMP3 ATG5 ACE SLC8A1 GSK3B TNF
Column: 41598_2022_8523_MOESM1_ESM.docx-1-Unnamed_2
Caption: ANN scores were calculated for angiotensin converting enzyme inhibitors (ACEi; target gene ACE, Uniprot P**1**)  Supplementary Tables

Genes (29): FOS MMP14 NFKB1 PDGFB BAX TNF VDR PDGFA IFNG SMAD2 AR MAPK12 EDN1 EGR1 TGFB1 SMAD3 CXCR4 JUN BCL2 ADAM17 FOXO1 NFATC1 SLC8A1 IGF1 MMP2 NFATC3 NFATC2 FOXO3 FURIN
Column: 41598_2022_8523_MOESM1_ESM.docx-2-Gene_name
Caption: ANN scores were calculated for angiotensin converting enzyme inhibitors (ACEi; target gene ACE, Uniprot P**1**)  Supplementary Tables

Paper: PMC8933518
